Paper: PMC7241654
Gene lists read by software from the paper's tables and supplementary files (Rummagene). Names were converted to human gene symbols, whatever the organism studied; row order is not kept.

Column: v1.xml-Table_1-Gene
Genes (8): ACAN, NPR2, PAPPA2, BMP2, SHOX, IHH, FBN1, NPPC
